Paper: PMC7202218
Gene lists read by software from the paper's tables and supplementary files (Rummagene). Names were converted to human gene symbols, whatever the organism studied; row order is not kept.

Column: HSR2-3-e155-s002.docx-1-gene
Caption: materials. In addition, the list of the 253 cancer‐related genes is presented in Table **S2**  Table S1. Mutation spectrum of the TP53 and all 253 cancer‐related genes in HCCs from Guatemala. Table S2. List of the sequenced genes in the 18 fresh HCCs from Guatemala  Click here for additional data file
Genes (50): ACO1 ACVR1B ADNP AJUBA AKT1 ALK ALKBH6 ALPK2 ANK3 APC APOL2 ARHGAP35 ARID1A ARID2 ARID5B ASXL1 ASXL2 ATM ATP5F1B AXIN2 AZGP1 B2M BABAM2 BAP1 BCLAF1 BCOR BHMT2 BRAF BRCA1 C3orf70 CAP2 CARD11 CASP8 CBFB CCDC120 CCDC6 CCND1 CD1D CD70 CD79B CDC27 CDH1 CDK12 CDK4 CDKN1A CDKN1B CDKN2A CEBPA CEP76 CHD4

Column: HSR2-3-e155-s002.docx-1-gene_1
Genes (50): CHD8 CIMIP2A CNBD1 CNKSR1 COL5A1 CREBBP CTCF CTNNB1 CUL4B CUX1 DDX3X DDX5 DIAPH1 DIS3 DNAH12 DNER DNMT3A EGFR EIF2S2 ELF3 EP300 EPHA2 ERBB2 ERBB3 ERCC2 EZH1 EZH2 EZR FAT1 FBXW7 FGFBP1 FGFR2 FGFR3 FLG FLT3 FOXA1 FOXQ1 FRMD7 GATA3 GNA13 GNPTAB GOT1 GPS2 GUSB H1-4 H3C2 H4C5 HLA-A HLA-B TENT5C

Column: HSR2-3-e155-s002.docx-1-gene_2
Genes (50): HRAS HSP90AB1 IDH1 IDH2 IL7R ING1 INPPL1 INTS12 IPO7 IRF4 IRF6 ITPKB KDM5C KDM6A KEAP1 KEL KIT KLHL8 KMT2A KMT2C KMT2D KRAS LCTL MAP2K1 MAP2K4 MAP3K1 MAP4K3 MBD1 MED12 MED23 MET MGA MICAL2 MORC4 MPO MTOR MUC17 MXRA5 MYB MYCN MYD88 MYOCD NBPF1 NCOR1 NF1 NFE2L2 NOTCH1 NPM1 NRAS NSD1

Column: HSR2-3-e155-s002.docx-1-gene_3
Genes (50): NTN4 NUP210L ODAM OMA1 OR4A16 OR52N1 OTUD7A PBRM1 PCBP1 PDCD2L PDSS2 PHF6 PIK3CA PIK3R1 PLCG2 POLE POU2AF1 POU2F2 PPM1D PPP2R1A PPP6C PRDM1 PTEN PTPN11 QKI RAB40A RAC1 RAD21 RASA1 RB1 RBM10 RHEB RHOA RIT1 RPL5 RPS15 RPS2 RSBN1L RUNX1 RXRA SACS SELP SEPTIN12 SERPINB13 SETD2 SETDB1 SF3B1 SGK1 SIRT4 TENT4B

Column: HSR2-3-e155-s002.docx-1-Gene
Genes (53): ELOC SLC1A3 SLC26A3 SLC44A3 SLC4A5 SMAD2 SMAD4 SMARCA4 SMARCB1 SMC1A SMC3 SNX25 SOS1 SOX17 SPEN SPOP SRSF2 STAG2 STK11 STX2 TAP1 TBC1D12 TBL1XR1 TBX3 TCF7L2 TCP11L2 TET2 TGFBR2 TIMM17A TNF TNFRSF14 TP53 TP53BP1 TPX2 TRAF3 TRIM23 TSC1 TTLL9 TXNDC8 U2AF1 VHL WASF3 WHR1 WT1 XIRP2 XPO1 ZFHX3 ZNF180 ZNF471 ZNF483 ZNF620 ZNF750 ZRANB3
